Paper: PMC12433452
Source: Rummagene, which extracts columns of genes from supplementary tables. Genes are given as human symbols even where the study used another organism, and not in the table's order.

Column: 44184_2025_161_MOESM2_ESM.xlsx-SupplementaryData1-Unnamed_1
Genes (569): LOC102724594 MTA3 ADPRS HAPLN3 MRPL44 PRMT7 IRAG1 CDH24 H2BC15 FAM177B TENT5C ADORA3 ARMCX2 RAP1GAP PRRT1 EXOC3L1 UQCC4 DNAJA1 CNIH2 IFIH1 ISG20 SLC1A4 MBNL3 MAIP1 COX16 LTBP3 C10orf105 CMTR1 MCM10 CTSE PPM1K GIMAP2 GYPB FRRS1 LY6E CEACAM1 PEX6 MSR1 PSD AHSP ABTB2 HELZ2 PDE2A C20orf204 PRPF40B SHF EFNA1 ISG15 AGRN SOX12 DZIP1L HBB EFCAB12 CENPQ RBPMS2 PAPSS2 HSH2D MRFAP1L2 AMN TNS1 CPPED1 SLC5A5 CNP CFAP251 VCF1 CEL GIMAP7 APOL4 CTU2 SLA2 GCDH HEXD IFIT1 FBLN5 EPB42 ACO1 GBP4 SPATS2L CCR7 TRIM5 CMPK2 CIMAP1B PPP2R3B PHYHD1 TMEM161A NT5C3A LYVE1 PHF11 N4BP3 ATP6V1G1 ADIPOR1 STIL OAS2 TMEM14A OBSL1 FITM1 ANGPTL6 FBXO6 ARMH1 QPCTL CROCC2 HLA-B OSBP2 PROCA1 NLRC5 NKPD1 ABAT MAL ALAS2 SLC27A3 PSMB8 MRPS7 LAMP3 ANKRD22 CD248 SERPING1 KARS1 PNPT1 FBXL22 SLC6A9 TACR2 OSCP1 SCARB2 BRCA2 GM2A SOX8 TMEM169 CENPN SPTB F8 PML XCR1 MINAR1 HBD NAPA SAMD4A C17orf67 LIF DDIT4 PPA1 SHISA5 IFI6 IFI16 CCNJL SSTR3 ABHD12B PER1 P2RX6 TNK2 HASPIN DYNLT1 AK5 CBR1 MKI67 ALDH1L2 IFT46 THRB TOR1B IFT56 RANGRF SELENBP1 CHST10 GALM ENC1 RNF213 TNFSF10 VMO1 RRAD RTL5 ACSM3 TTC21A CXCL9 PRSS33 STRADB IRF9 ASTN2 SFRP5 NUGGC APOL6 IFT140 STEAP1B IDO1 CXCL10 GAL3ST4 UBQLNL RMI2 LAMB1 PRAG1 LRRC32 BCL2L1 TJP3 ULK4 AJAP1 UBE2S EIF2AK2 CCDC120 ENGASE TUBG2 ZBTB42 MXRA8 CC2D2A IGHMBP2 LGALS3BP FCGBP EPSTI1 SMCO4 SOCS1 XK WDR86 RHOH SIGLEC12 GPR18 TMEM97 APOL1 TPGS2 NUB1 TSPAN3 IRF7 LAP3 TUBB2A LILRB5 IFI44 PARP10 IFI44L RANGAP1 MYL4 BPGM FCGR1A SORD PAQR8 TLE5 ALDH1A2 YBX3 MCAM EXOSC9 CD274 STOML1 PITPNM3 EPHA1 TMEM62 ARHGEF19 RPP40 TRIM14 NRL SIGLEC1 ZRSR2 TPD52L1 RHBDF2 DHX58 MMP15 CYP2J2 POP5 MAGED4B QTGAL NME2 NCOA7 DPYSL4 PMEPA1 TMCC2 PLSCR1 KIAA0319 EPPK1 ZNF677 TMEM119 SREBF1 EVPL GBP5 TMEM150B TUBB2B LZTS3 BAG2 TMEM123 KIF20A MYOM2 ARHGEF12 SPNS3 CD7 SLC29A4 SCO2 MBLAC1 KRT18 MDK OAS1 WNT7A IL4I1 MX1 NBPF10 IFIT1B BCAM MAP1LC3B2 ZC3HAV1 TEKTIP1 ATF5 ENTR1 ACCS FAM53A DUSP4 RSAD2 EZHIP IL23A ERFL COL13A1 FABP6 TNFAIP6 OAS3 SLC7A8 STAP1 MPP2 OLFM2 TRIM58 GPCPD1 RNF144A CASP5 USP11 RTP4 RFX2 TMCO4 SUSD3 CORO2B TSGA10 TMEM150A CSRNP1 D2HGDH PSTPIP2 MYH3 MRC2 CTSF PLAC8 TGIF2 KEL CETP AVPI1 NPIPB2 FBXO7 KLF1 CFAP298 PLEKHA4 SLC16A11 OBSCN MX2 MT2A ST8SIA1 GBP1 ENTPD6 RTCB RUFY4 CRACR2B MOB3C STAT2 B4GAT1 CNR2 IFI35 PLIN2 PARP14 BBS5 SERPINF1 SCART1 ZNF239 GPRC5B SP140 LMNTD2 CA1 ETV7 SLC25A37 TRPM5 XKRX FOXO3 SDC3 FADS2 LBH MAB21L3 IL31RA CD24 GPR146 IL27 BATF2 SEPTIN4 OR2W3 DBF4B CHRNB1 IFIT3 LHFPL2 SMPD3 PDXK SCD5 TMEM229B FAM89A RHCE GRAMD1B CKAP2L P4HA2 SCX LOC102724428 TRIM22 TRAFD1 ACP6 IFITM3 FHAD1 BST2 SRGAP2 MRPL34 SHFL KRT73 PLAAT5 DTWD2 MFSD12 MXI1 HSPA12B CD247 FOLR2 NPIPA5 TCEA3 AIRE KIAA1958 IL17B ITLN1 SPINT2 LDHB EEF1A1 BOLA2B EMC9 SAMD12 KHDRBS3 AEBP1 KIF2C SMPD1 MOV10 MLKL PARP12 FKBP4 ZBP1 APBB1 VIPR1 DUSP2 CAPNS2 LPL TNFRSF10D HLA-F IFIT5 CHDH IFIT2 UNC93B1 TDRD7 DBNDD1 GTPBP2 ROBO3 KPTN TUBA8 SDHAF3 TSPO2 DIO1 CMBL OASL UBA7 EEIG1 ANK1 ERP29 IL34 SLC4A1 DRC4 SEMA3G BAMBI AQP1 CISD1 SLC35A4 NEK2 DDX60 AANAT KAT2A ICOSLG TMOD1 DCAF12 CRB2 ABCA10 FAM222A SLC6A8 COQ8A TBC1D3E CCDC40 PLLP ZNF496 LCA5L BEX4 TNFSF13B C15orf61 DLL1 GNAI1 TAP1 CNN3 HERC6 SLC22A17 GEMIN4 DEAF1 DKK3 PGM5 IGF2BP2 LRRC20 GADD45B ADAMTS10 TLR10 IGSF8 USP18 MED10 TMEM25 TMEM268 TLE2 ATOH8 CR1L CCDC194 ZMYND19 L1TD1 CDK18 SAMD9L ECRG4 PHF1 ANKRD55 ATF3 H3C10 PCYT1B TMEM187 MTLN SNCA FAM241B ZNF713 KIRREL3 MRPL17 REXO4 DDR1 KIR2DL4 THOP1 HERC5 HES4 MIMS2 SPRED3 GSTO2 GNA11 CCND3 PEX14 ZNG1B NUDT17 SLC29A1 SRGAP2C KIAA0319L CCDC183 ZNF771 FECH NEDD4L STMN3 KCNQ4 APBA2 WFIKKN1 THEM5 GTPBP1 NPTXR ADGRE1 FNDC11 NECTIN2 UBE2L6 NEXN HSPA8 NOG SP140L CDYL2 RPS23 RGS1 RNASEH2B CACNG6 KRT72 MAD2L1BP

Column: 44184_2025_161_MOESM2_ESM.xlsx-SupplementaryData4-Unnamed_1
Genes (1602): STAC3 NPIPA7 FAAH VSTM1 ZNF524 MRPL34 ACE PMP22 ZNF467 COPE LRP1 POP7 KCNK7 ZC3H11B ARRDC1 REX1BD PARK7 DRC12 ADAP1 CAPS SLC25A6 FLAD1 TEX264 ODAD1 GAMT CHST13 PPP1R7 ZFP3 DCLK2 PRICKLE3 RABEP2 TMEM187 VPS18 NDUFA11 SLC33A2 SNAI3 TRAPPC2L CDCA7L GNB1L CATIP RPL29 RAB38 ITIH1 RASSF7 MEF2B TMEM115 NDUFAB1 PUF60 MED19 RNASE2 UBL7 FOXO3B ZNF665 HSCB PFN1 FOXP4 CTDNEP1 CCR9 NAA60 CENPI PSMG3 MYO1G SELENOH LHPP ALDH3B1 MECR PARL NAA10 TRAPPC1 WDR54 MIEN1 ATPAF2 MRPL21 SLC25A11 PRSS33 TBL3 ELOVL4 CDC6 CES1 MED16 GPATCH3 DBP CCDC124 CD300E SOX15 ICAM1 P2RX4 MROH1 TAFAZZIN PDE4A DHRS4L2 RAC3 TPI1 HSD17B13 ATP5PD ZNF160 TAF6L MCM10 ABHD12 NDUFA8 PSEN2 SART1 SLC6A4 BMAL1 B3GALT4 SGTA FOLR2 ACOT8 TBC1D10C PEX39 OTUB1 PINLYP DBI NDUFS8 S100A13 TMEM147 MOSPD3 SCX TMUB1 NCAPH2 NMRAL1 BABAM2 NFKBIB DNAJC30 COCH PAQR7 SH3BGRL3 SF3B4 SWSAP1 GSDMD LTBP4 PTPRK HJURP RABL6 FAM50A HSD17B8 ZMYND10 GFI1B CHRNB1 TMEM120A CBR3 NDUFA1 HMGA1 STOML2 MRPS34 OMG ORMDL2 GLI4 ACSF2 EIF3G FAM234A ERMN SPTBN5 SLFN14 MGST1 ALOX15B MPV17L2 H2AC11 CYB5R3 ERP29 KLHL3 MT1E GLMP PPP1CA ASL ZNF282 CEBPA CST3 PAPSS1 HIGD2A TET1 RNPEPL1 EPS8L1 PSMC3 WARS2 TECR NXPH4 SUPT20H ZDHHC1 ADORA3 LIN7B DYNLT2B FXYD7 BUD23 MRPL52 TRIP6 ARAF ETHE1 PTDSS2 PSMB5 ALKBH7 SAC3D1 ANGPTL6 ENO1 ADM5 LGALS12 DNPH1 TMEM222 NELFE SLC75A1 GLUD2 NOC4L MAP1S RNASEH2C TREX2 SLC35H1 RIN3 KLK1 NDUFB10 HS3ST1 TYMP COA3 RNASE3 CD14 CHID1 STX5 RACK1 ACP2 GALNT8 TIGD5 KLK14 PEF1 PTPN18 FCGRT P2RY6 LAMTOR1 MT2A PGBD4 RHOG TSR3 CD209 PHKG2 CBR1 ADGRB1 JMJD4 JAGN1 SLC7A7 PYCR1 RRAS COL13A1 HMOX2 FAM89B DHRS1 NHERF4 TYROBP CRACR2B ZNF787 IRF3 RPL36 REXO5 SCN3A POLR2J LAGE3 KLHDC3 RUVBL2 PPIA FANCB AKR1B1 MCRIP2 IGFBP6 INSL3 PSTPIP1 NIBAN2 WDR18 DYRK3 SGF29 TEDC1 NUDT14 FBXO44 TPGS1 NFKBIE SLC48A1 ZNF511 C19orf25 ZNF415 GBGT1 NUDT16L1 MRPL20 ADRM1 NEURL1 GET3 BRICD5 PRKCSH APRT ATP5PF APOO HLA-A DEPDC1B PLEKHJ1 GRN PMVK YIF1B TRPV2 B3GALNT1 TMX4 TSPYL5 CEACAM19 XAB2 MBNL3 LRRC45 CXXC1 SDC3 TMEM63B CSF1R SAXO4 SLC27A4 WNK2 ATP6V1F COL19A1 PPM1G ABHD11 EIF2B4 CYTH2 ERCC1 EIPR1 SIT1 WDR13 MPDU1 BPI KLLN EXO1 SPTLC3 LZTR1 AP1S1 SRD5A3 SRM SERPINE2 AVPR2 ANKRD24 PLCB3 MT1F SF3B5 GPAA1 VENTX SIGIRR UBXN1 USP6NL EPN1 LGALS3BP CYP4F12 NHP2 RNF32 TMEM219 EFHC2 ZNF440 RCE1 ATG4B CRB2 MEI1 SMPD1 UBL5 NDUFAF3 ZNHIT2 ECH1 RNF141 KRT18 KCNK6 ELMO3 SELENOO SMTN ABCD1 TRIM10 CCDC85B SLC29A1 ST14 SERPINB6 SMCO4 IRS1 ZFAND2B R3HCC1 EGR3 NDUFB2 PPIB LMNTD2 USE1 ICAM2 TPRN CHMP6 ARHGAP33 POLR3K TST ZNF653 THOC6 NCAPG SHLD1 SUV39H1 NAGK NSUN5 TIMP1 PEX11G ARHGAP6 VLDLR LRRC32 SLC15A3 TMEM132A EIF4EBP3 RPL28 RNH1 RRM2 PPP2R1A TMA7 PSPN TRMT1 LSM7 SELENOM COMMD1 AZU1 SNX17 PEMT TMEM191C NDUFB7 NPDC1 CDPF1 SNRPB CATSPER1 FAT2 UNC5A SERTAD1 DGAT1 ODAD3 PSMB10 HCFC1R1 TMEM276 ACADS MDH2 LY6E YPEL4 RFNG NUDT1 GIPC1 IDO1 FAM81A COX5A TCAP CD99 SMARCB1 EGFL8 POLR2F U2AF1L4 CAPG PIH1D1 E2F8 CDK5 NAGLU PNPLA6 GPANK1 RABGGTA GK3 RALY ZMAT5 UBALD2 CRIP2 PARP10 EMC9 MRPL12 MAF1 TRIM28 MYDGF CISD3 GPSM3 FSTL3 MYH7B DGCR6L TRMT112 LAMTOR2 HSPBP1 HASPIN MASTL TSTD1 LRRC61 DEFA1 POMP LRMDA MUC1 UBE2M OXLD1 SDF2L1 SH3BP1 METRNL FLYWCH1 THAP3 CCDC61 USP18 PIK3R6 PLD4 DTL RBM42 EIF3K FAM111B PARM1 NUDC RRAD JUN CHADL TRPT1 SCAND1 IL4I1 SH3TC1 CD70 SYCE1L MOXD1 PRPH2 MYLK TOR2A SPNS3 TLE5 DOK1 PTPRU TMEM161A IQGAP1 TNNI2 ZNF396 MKI67 COX4I1 PDXK PTGER4 INTS11 EIF3I ZNF225 B3GLCT EPHX3 HLA-DPB1 RPL19 HFE ATOH8 TIMM13 PTGES NPFF ACD ARPC4 ANAPC11 MARVELD1 CAPNS1 MRPL28 ARHGEF37 THYN1 FITM1 ASGR2 TOMM5 ZNF428 GFER RPL36AL FNDC10 BRIP1 SNRPC TMED9 SAT2 ATP5MF VSIR MLST8 PLAAT5 TMEM255B F8A1 NSUN7 TRIM47 GPBAR1 STAP2 KMT5C TNFRSF13B FBXW9 PHB1 TCF25 COMTD1 VPS28 CACFD1 P3H3 NFKBIL1 AKR7A2 NDUFS7 COL9A2 FBL CEACAM8 NICOL1 RAB44 ZBTB42 ARL6IP4 PANO1 CITED4 FBXW5 ENC1 CENPF ARF5 SSBP4 ANXA6 NPC2 ARMH1 TSPAN13 ENG TMEM179B URM1 ANO9 HRAS GPR35 DEFA1B ZNF865 PSENEN PFKL LRRC3 CDK1 COPS6 PET100 HSF1 GSTZ1 COQ8B KIF2C SLC2A1 ZNF775 LARGE1 LGALS9 AIF1 CHLSN TMEM208 MPO DOP1A TOP2A ERAL1 CD37 SPINT1 ATP6AP1 RPS9 DCTN3 UBXN11 ARHGAP32 FOLR3 IL34 MAN2B1 NELFB SGCE LGI4 EFNA3 PAXX PMF1 ALOX15 EEF1AKMT4 FAM110A ALDH4A1 GPR108 IQSEC2 SCN4A NETO1 ROMO1 H1-7 OSGIN1 NSFL1C RPS6KA4 TMEM88 P2RY2 TMEM101 MRPL51 PES1 MRPL37 RNF181 LOC100996696 RPUSD3 TIPE2 CTSG PRTN3 PER1 GHDC CXCL5 ANTKMT ARHGEF19 MCM5 SCNN1D DAD1 ATN1 TRMT61A KCTD17 RAB40C CABP7 ZNF688 RNF212 FBF1 BAIAP2L2 FIBP CHD4 TNFRSF4 DHRS4 ATP5PO OR2W3 MRPL24 FUT7 DUS1L SCNM1 THAP4 LYRM4 MPG RRP1 MCRS1 ATP5ME ADAM28 SURF2 ABI3 CATSPERH CHMP2A NECAB2 AGER EDF1 CLC RNPEP AKR1A1 TSPO ADISSP ITPKC PWP2 INTS1 TMEM86B TXN2 TP53I13 ZBTB45 LENG9 GPC1 AP2S1 PMM2 HES1 OLIG2 ALG3 RALGPS1 INTS5 NDUFC2 SLC35A4 DLGAP5 PMM1 LRRC20 STXBP2 TEX22 TOMM40 HMOX1 RABAC1 AMDHD2 STING1 SDSL SYT17 ZNF414 GPI CUTA KDELR1 ATOX1 BCKDK KIRREL3 NSMCE1 RPUSD1 ACAP3 NUDT8 CD101 PEX16 KIF20A EEFSEC ABCB4 SURF1 PKN1 ATP5MC1 PHACTR1 WDR83 MRPL55 PLPP7 RETN ECI1 BRSK2 AGAP3 NCOR2 KLHDC8B ZNF579 DENND6B CCDC22 DDAH2 MRPL27 PTK2 WDR97 COMT NCKAP5L BCL7A DNAH6 LY6G5C CLTA CIAO3 NAT14 ADGRE1 ELANE KCNC3 S100A4 IRF2BP1 F8A2 COX5B PRR19 POLR2L CUEDC1 MAP3K11 TSSC4 ARL2 FASTK EBP DNAH8 PNMA3 NTN4 GSS GPC4 COX6C PLK2 FHDC1 NANS LAMB3 CLTB FCN1 ACOT11 RNF5 FAAP20 C8orf82 CHCHD5 FADS1 CENPB APBB2 PRMT1 AURKAIP1 PFDN2 D2HGDH SNRPA CFL1 NUBP2 CAMK1 CCNA2 PYCARD TELO2 NOL12 TNFRSF18 CCHCR1 CIAO2B THOP1 FCRL1 C1QTNF3 BATF3 HECTD3 TMEM238 SLC2A4RG SLC16A11 SNORC SIL1 RRP9 NAA80 DAPK3 DDX41 TOM1 HLA-B SNU13 CAV1 ABCF2 TIMM17B SEMA3G SHF WASHC1 ROGDI NAPRT EPB41L4A NRM SLC38A10 TTC1 MPND APOM DNAJC17 SLC38A6 SLC39A3 CPTP STAB1 ABAT RPL3 CYSLTR2 FADS2 TSPAN4 MOB2 RAB34 CD300C AIP ATP5MC2 CTU2 FARSA MYL5 PTGES2 TWF2 KIF27 NAGA SYTL1 DHRSX AKIP1 NHLH1 RFXANK TUBA4A TMEM169 CLEC1A RTL8C HDAC11 IDH3G CREB3 ZDHHC12 PTGDR2 FAM174C PHPT1 POLE4 SHB DTX4 IDUA CEBPE DPP7 PLD2 SNX8 MRPL41 SLX9 UQCC5 TMC2 FBP1 PLA2G7 CCDC88B PSAP ALDH1L2 PSMC5 UROD CLEC9A NUDT22 CES4A PCSK1N BUB1 PCOLCE OLFM2 CARHSP1 REEP4 HSD3B7 CCDC194 TMEM221 UNC93B1 PGLS G6PD SAMD1 NFASC PKHD1L1 DDRGK1 MVD SLC66A2 AGPAT2 COMMD4 CACNG6 RING1 TMEM141 MLF2 LOX RBFOX2 SMIM29 F12 NME3 STRBP PLXNB3 HCST SPON1 TNK2 P2RX6 TMEM11 DUSP23 CEL RPLP1 HSF4 STIMATE-MUSTN1 NDUFS3 ASRGL1 SLC2A6 ZNF581 MBLAC1 CHCHD6 IDH3B ECHS1 RPP25L TMEM102 TMC4 IMP4 SYNE4 OGFR RCN3 ZNF883 RAPSN RENBP TFPT ARHGEF39 PARD6A ELOB CDK2AP2 MRPS2 PFDN6 POLR2E SEMA7A BACE2 F8A3 UBALD1 ITPA IDH2 ZNF266 KLHL14 NEDD8 UQCRC1 ATP13A2 EXOC3L1 ENDOG PRAM1 SLC60A1 HACL2 RECQL4 WDR88 DECR2 CTU1 RAB15 STX10 PROCA1 CORO1A AGTRAP MVB12A MGST3 TRMT2A MIER2 ZNRD2 HES4 SHMT2 FKTN OLIG1 GZMM TRIR DGKZ OCM ZNF771 ADCK2 AMOTL1 SLC27A1 PCBD1 CCDC138 NEK2 B3GAT3 PSMB1 ATP6V0D1 WNT5B MRPL57 AP2M1 LMF2 NR1H3 TRAF2 PUSL1 MARK4 CMTM7 SPATA31H1 TNFSF12 CNP MUC6 SCAMP3 PLPP5 NDUFAF8 FPGS MRPS15 BCAT2 SSNA1 PKM GFRA2 ASCL2 ZNF358 ISOC2 RDM1 PDLIM7 COL7A1 RIPOR1 FUOM COMMD9 ASPSCR1 DPM3 ASTN2 PNKD SNTA1 PRKAR2B CD81 PPOX MRPL4 FBXL15 ASGR1 AAMP ISCA2 RPS3 PPDPF MRPL14 SHFL CD320 SIVA1 TMEM9 NUDT18 RAB24 ZNHIT1 FBXO24 PGAP3 BSN ARHGEF10L CENPX PLP2 CORO1B MTLN PAFAH1B3 INKA1 PICK1 HM13 MZT2A SLC52A2 CD151 SERPINF2 DPF3 GRWD1 KRT81 EMP3 C5orf58 LRRC17 HS1BP3 PLD3 TMEM234 SELENOW CYC1 MCAT CCDC121 MON1A FKBP6 NOP16 CNPY3 JOSD2 CDA LAG3 PEG10 MEF2C NOP53 RPL18 RPL10 CCDC12 LDHB PTP4A3 LCAT NCLN TFEB SYNGR2 MRPL17 CEP83 TIGD1 SAMD12 STRIP2 BTLA ATG101 VPS4A CCDC9 MAP3K10 SSR4 BBLN CTDSP1 ASPM OCEL1 MAP1LC3A MAD1L1 DOK7 AKT1S1 GTPBP6 MBD3 RNF167 SRA1 GAPDH COX8A NTRK1 SLC18A1 ZNF205 PGAP6 DEFA4 RPS19BP1 MTCL1 TCEA2 SNAPC2 MFN1 BRI3 SCD5 WDR46 RPS28 CCDC200 RPS6KB2 AFF3 COX14 FKBP4 COTL1 SLC47A1 TMED3 NR1H2 CD38 H4C5 VPS25 GAS6 NSMF LSM4 PSMD13 PARVG CYB561D2 VARS1 DMAC2 CEACAM21 GMPPA ABLIM2 H2AX PCGF1 CORO7 C11orf68 BANF1 BLOC1S3 SWI5 HOMER3 NID2 MARCO C19orf38 SPACDR CDC37 VASN SMG9 CCDC183 RBPMS2 ZNF580 SCRN2 FAT4 TIMM44 ERGIC3 BCL7C CTSD VKORC1 SDHAF2 SMPD3 SIRT6 TOMM7 H4C14 TNFRSF8 LYPLA2 TKT MAPK8IP2 PSMD8 NT5C TMEM258 GCHFR NAA38 PSMB4 BEND2 GALK1 RNF25 GRHPR EIF6 CCL23 SLC39A4 MCC TMEM134 CRIP1 PPP1R14B CARD9 CCDC159 LTC4S BCL2L12 GNPTG PRAF2 ITIH4 RAB25 ANXA11 EXOSC5 BLOC1S1 EMC10 OXER1 POLQ ATP5MC3 ZBTB48 PPP2R3B MRPL40 KIF4A IL17B ADCK1 ATP13A1 STUB1 MXRA7 MFSD12 CNFN NAGS SPACA6 CCER2 RAB30 FBXO2 SLC61A1 RPS19 SLIRP ZNRF1 SPRY1 QPCTL GSTP1 ARMC6 PPP4C AUP1 ISG15 IFI27L2 TIMM10 CD74 COPS9 DAGLB LAMTOR4 SLC66A1 TMCC2 TMEM205 TMED1 PODNL1 CENPT NDUFA3 PALM2AKAP2 FXYD5 VPS13B TMEM160 MRPL54 ARFGAP1 CD4 PTPA NDUFB9 GET4 GPER1 MRPS7 POLDIP2 TMEM225B NBDY NPEPL1 ZNF784 DTYMK CAMP LOC102724023 GPS1 BST2 ANG ADAM15 GATD1 HDHD3 SIGLEC8 IRF5 BAD STIL TBCB ZGLP1 MAMDC4 BABAM1 STRN4 SPAG7 STK16 CXCR3 VPS72 SPX TMSB10 C1orf122 SERGEF TMEM150B G6PC3 DOK2 GPR137 AP5Z1 TPRA1 RPS16 WRAP53 ERI3 SYP ABCB6 CDT1 GNA15 CCNK SYMPK ETFB PCDH9 ARHGAP44 AKAP19 LY86 VAT1 ATF5 BGLAP MAD2L2 NDUFV1 RPL8 CPNE1 IL20RB SEC61G ATAD3A PIDD1 SLC10A3 NUP210L TTC8 MZT2B TUFM THAP7 YJU2 TMSB15C PHETA1 NTMT1 CHRNA10 HAGHL TP53I3 BLVRA DKK3 CIROZ S1PR4 STK32C FLYWCH2 CYBA TRPC6 CIMAP1B YIF1A SLC3A2 LRRC46 CRTAP PIN1 MS4A4E TIMM50 ANKRD18A CTSH CDC42EP1 PIGQ EFHC1 PSMB7 PEPD CCDC180 PDE5A PLS3 INAFM1 ADPRHL1 ANXA2 IL5RA HSD17B10 CD200 NAXE HDAC10 NAALADL1 ALYREF NDUFB11 TMEM63C EIF5A PEAR1 HAAO C19orf47 SORBS3 CKAP2L LCN2 PRSS36 ERCC2 NAGPA PCBP4 IGL SORD IL1R1 ZNF703 SAMM50 LRSAM1 CCDC154 SMDT1 MELTF LTF IRF4 GSTK1 GDPD5 STYXL1 TMEM150A TGFB1 POLD2 COX6B1 PGLYRP1 NATD1 TUBB1 C1orf54 FXYD6 FZD2 ARHGAP4 BOP1 NDUFS2 LRRC4B CD63 RANGRF ZNF408 ARFRP1 RPS15 FES DHPS BAX WDR74 DNAJB2 OSBPL7 C1orf159 SF3A2 PPP1R37 PCYT2 LGALS1 CBX8 NOXA1 E2F2 SNRPE PPFIA3 PEX6 DCST2 HGH1 SNRPF NDUFS6 TBC1D10B ALDOA SLC25A1 PRMT7 BCAP31 CCR3 ORAI1 FKBP2 MUC5B PRX PRELID1 FRRS1 CHCHD1 RIN1 ACP5 TFF3 PRPF31 KIF11 TTC28 CACNG8 KNDC1 MRPS12 PSMB6 MYL11 DRAP1 CFAP251 TXNRD2 NTHL1 CCDC141 PRR29 SLC67A1 LILRB4 RTL8A C19orf53 VIPR1 ENHO ZNF385A S100A6 H2AC18 UCP2 STMN3 DYRK1B RANGAP1 POLR2I MDK COX17 ST6GALNAC3 HLX LOC102724594 VAMP8 ABHD14A NDUFS5 TMEM108 POLD4 BMP6 B3GALT6 RIMBP3 RPL18A CUEDC2 MAP2K2 ANKRD13D KLF16 DRC10 LIMD2 MCRIP1 P2RY11 ATP5F1D LENG1 GTSE1 TRPM4 TRAPPC6A BRMS1 PSMA7 FAU TTN RAPGEF5 EIF3CL KIF5A ZNF641 MMRN1 CAPN1 MEA1 FHAD1 DDX49 MICOS13 LTB POLRMT MFSD2A PWWP2B RBP7 CCDC107 DENND1C MAP3K6 SNRPD2 CCS LCMT1 GTF2F1 EIF4EBP1 PQBP1 LYSMD1 ZNF596 SLC27A3 ORM2 WDR24 MRM1 C1QTNF12 KCNH8 METTL26 PPP1R16A

Column: 44184_2025_161_MOESM2_ESM.xlsx-SupplementaryData7-Unnamed_2; 44184_2025_161_MOESM2_ESM.xlsx-SupplementaryData7-Unnamed_3
Genes (167): NCAPD3 ISYNA1 DKC1 STAG3 ABCA7 NDEL1 CENPX OAS1 PDE4A SLC2A3 CCHCR1 HEMK2 DDX3X CSTPP1 SNRPA1 CALM3 DMPK TMEM41B C1orf174 YDJC OGT POLM WDR83 CFAP92 TUBG1 BSCL2 ACBD4 CCL4L2 GOLGB1 TRIM66 NELFE TSPAN31 PFDN5 PIDD1 FBXO7 CDK11A ARL16 IFT172 SACM1L LIN37 DDX51 EEF1A1 GSAP SPAG5 ZNF692 SLC26A6 MLST8 FBXO9 DENND2D DDX11 CEP63 RPS15 DDB1 SYNE3 NECAP1 HAGHL POMT2 ITIH4 FAS NSD1 SRSF5 SLC29A1 RPL3 FANCL BTK TMEM234 PLD2 GOLGA8B PMM2 RASAL3 POMT1 DNAJA3 INTS6L TMEM8B HLA-B MRPL52 CCDC24 CHTF18 TPT1 ZNF264 MTCH1 SKIC2 LSM7 TSC2 MAT2B HLA-C FUS ABHD1 LARS1 HNRNPLL TAF1C FDXR CCNDBP1 RPL27 GALT LMO2 IRF5 PPP2R3B RPS17 PHF7 ACAD9 OFD1 WDR91 SLC25A45 MARS1 SLC11A1 BCKDK ERCC5 PNMA3 FOXRED1 PAQR6 FCGR3B MTO1 AKAP8L CTC1 SREBF1 RHOT2 CATSPER2 NPRL2 DNHD1 ALG9 RBM25 NLGN3 ZNF232 NKTR SNX27 NLRC5 DPF2 TAFAZZIN TMEM218 RSRC2 MCOLN1 RINL BCL3 SIRT6 ADARB1 OGFOD2 CAPRIN2 EXOC7 ROBO3 G3BP2 ADSL SPIN2B TRIM16 AAAS MSH5 EXOSC8 NPR2 RSKR EIF2B5 RNF214 SNX22 SEC16A RPAIN UNC93B1 MED12 SLC22A5 TSLIG2 VCP PPIE IFNAR2 HPS1 HLA-A PPIL3 ZNF266 MSH6 SIGMAR1

Column: 44184_2025_161_MOESM2_ESM.xlsx-SupplementaryData9-Unnamed_2; 44184_2025_161_MOESM2_ESM.xlsx-SupplementaryData9-Unnamed_3
Genes (126): DNHD1 CHD4 HLA-C EIF4A2 ATP6AP2 KCNK7 GNLY SPAG5 PCNT DERL2 NCAPD3 LMO2 CFAP119 RBM8A PGAP2 MXRA8 IFRD2 ANO9 TSPAN31 AFTPH ALKBH2 LSM7 FANCG DDX17 HYOU1 EXOSC8 RPS15 ARGLU1 PPP1R16A MYO15B PLSCR1 DNAJC11 CD19 NIT2 BCL3 PNISR RASSF4 BRD2 DDX5 RSRP1 TTC14 STAP1 MOV10 PHPT1 FCHSD1 RIN3 MSTO1 ADSL DDX39B TPT1 MDP1 MAN2C1 FCGR2B MSH5 MED23 TMEM79 TCTN1 FADS3 MIB2 RHPN1 LTC4S MAN1B1 MSL3 HLA-B WDR54 ELMOD3 BTK FBXO11 COQ6 GMPPA ITIH4 EFCAB12 DOCK8 NAMPT CAPN3 PHF7 RBM5 MLST8 HEMK2 ALG9 IRF3 EIF2B5 SPG7 TAF11 EWSR1 TMEM126B RABL6 PNPT1 PRPF8 TNFRSF1A JMJD7-PLA2G4B ACTN1 ACTG1 HSF4 POMT1 PROSER3 MRPL55 TRPT1 MRPS22 CARD9 DRC12 TAMM41 NELFE PKN1 PABPC4 ZDHHC6 KLHDC4 RHOT2 SF3B1 LIN37 POLR2G COMMD3 ATAT1 TMEM175 SCARB1 SMYD2 OGFOD2 IL18BP AK2 CLK4 CLMN RNF214 ZNF232 RBM25 DPAGT1 TPP2

Column: 44184_2025_161_MOESM2_ESM.xlsx-SupplementaryData11-SupplementaryData11_Gene_list_of_outlier_sample_non-responder_PB100_with_z-score_greater_than_3_for_both_PRE_and_POST_Fig_6B; 44184_2025_161_MOESM2_ESM.xlsx-SupplementaryData11-Unnamed_1
Genes (38): TNFAIP6 DDX60 CMPK2 ISG15 PDCD1LG2 SAMD9L TRIM6 SIGLEC1 CD274 TMTC1 XAF1 EIF2AK2 MSR1 AGRN OAS2 GBP6 PLSCR1 IFI44 IFIT5 SEPTIN4 OAS3 TNFSF13B IFIT3 LOC124904411 LY6E TRIM22 RTP4 SPATS2L CASP5 IFITM3 RSAD2 EPSTI1 FFAR3 LILRB5 IFI6 SERPING1 OAS1 IFI44L
